Paper: PMC4741755
Source: Rummagene, which extracts columns of genes from supplementary tables. Genes are given as human symbols even where the study used another organism, and not in the table's order.

Column: oncotarget-06-33146-s004.xlsx-Sheet1-Supplemental_Table_3_E2_repressed_genes_activated_by_R5020_independent_of_E2_in_T47D-A_cells
Caption: 2 (Figure 6B) including 48 genes that were activated by R5020, independent of E2 (**Supplemental Table 3**)
Genes (42): LRRC31, SIL1, INPP5J, S100P, KAT2B, CSRNP1, GNMT, GPR160, FOXO4, CHN2, ABHD12, AZGP1, PHEX, DSP, TSC22D3, SCNN1A, CD9, MB, HCAR1, SLC25A18, RHOU, KRT24, H4C5, BCL6, PPP1R3C, ECHDC2, TMEM40, FAM107B, JUN, UGT2B28, PRKCH, SELENOP, SIDT2, H4C8, PXMP4, SLC22A23, FMO5, SERHL2, SOD3, TMEM86A, TM4SF1, FBXO32

Column: oncotarget-06-33146-s007.xlsx-Sheet1-Supplemental_Table_6_E2_repressed_genes_activated_by_R5020_independent_of_E2_in_T47D-B_cells
Caption: 5 (Figure 6C) including 21 genes that were activated by R5020, independent of E2 (**Supplemental Table 6**)
Genes (19): SERPINA3, EPAS1, BHLHE40, S100P, GNMT, PXMP4, PSCA, ANO1, NDRG1, CYP4Z1, ALOX5, PRR15L, SGPP2, KRT24, KCNN4, PNMT, H4C8, LRRC31, INPP5J

Column: oncotarget-06-33146-s014.xlsx-Sheet1-Supplemental_Table_13_E2_activated_genes_repressed_by_R5020_independent_of_E2_in_T47D-B_cells
Caption: T47D-A (Figure 9A and Supplemental Tables 8–10) and T47D-B (Figure 9B and Supplemental Tables 11–**13**)
Genes (11): COL12A1, CITED4, FZD4, TUBB2B, FGD3, HERC5, PRAG1, MGP, THBS1, A4GALT, CCL2

Column: oncotarget-06-33146-s006.xlsx-Sheet1-Supplemental_Table_5_Reversal_of_E2_repression_of_genes_by_R5020_in_T47D-B_cells
Caption: by E2 (Supplemental Table 4) (Figure 6C), R5020 opposed the repression of 47 genes (**Supplemental Table 5**)
Genes (41): INPP5J, MB, PXMP4, ALOX5, SGPP2, BHLHE40, EHF, SEMG1, TRIM63, TNFRSF21, CRYAB, LMO2, H4C8, RPS6KA5, CYP4Z1, KCNN4, KRT24, FAM107B, COL16A1, LGALS3, S100P, CD9, SELENOP, FAM3D, PLAAT2, NDRG1, CYP4F12, PRR15L, GNMT, RHOU, PSCA, EPAS1, PON3, CYP4F3, UPK1B, PNMT, LRRC31, TMTC2, SERPINA3, CLDN1, ANO1

Column: oncotarget-06-33146-s011.xlsx-Sheet1-Supplemental_Table_10_E2_activated_genes_repressed_by_R5020_independent_of_E2_in_T47D-A_cells
Caption: was then conducted for E2 activated genes in T47D-A (Figure 9A and Supplemental Tables 8–**10**)
Genes (27): RAI14, CD83, IFI27, IFITM2, KLHL23, WDR54, RARA, SUSD3, ARMCX2, CCL2, HEY2, FHL2, CXCL12, NOD2, TPBG, ELOVL2, TGIF2, IGFBP4, WNT10B, UNG, THSD4, PPP4R4, RAB31, CCL20, GLIPR2, FGD3, TNF

Column: oncotarget-06-33146-s003.xlsx-Supplementary_Table_1-Supplemental_Table_2_Reversal_of_E2_repression_of_genes_by_R5020_in_T47D-A_cells
Caption: by E2 (Supplemental Table 1) (Figure 6B), R5020 opposed the repression of 108 genes (**Supplemental Table 2**)
Genes (95): PXYLP1, ARHGAP32, BCL6, SELENOP, H3C4, YPEL3, YPEL2, CYSRT1, LDLRAD4, KLHL24, CD9, AZGP1, GNMT, S100P, ELF5, OCEL1, PNPLA2, TMEM79, HES1, RHOB, UGT2B28, SPAG4, CHN2, FMO5, CCDC9B, HOPX, MCEE, PHEX, CTF1, SIDT2, LIMA1, H4C5, ABCA1, TBC1D2, ACAA1, MR1, TRIM63, ADHFE1, H4C8, RHOU, GPR160, ABHD12, ZNF524, PPP1R3C, FOXO4, SLC2A10, ISG20, MB, EFCAB3, SCNN1A, ELL2, SH2D4A, VPS9D1, DTX2, SIL1, KAT2B, ECHDC2, TOP6BL, EPAS1, TMEM40, DSP, TP53INP2, LRRC31, TMTC2, OPLAH, BMF, HCAR1, FBXO32, JUN, PRKCH, STX19, SOD3, SLC22A23, TMEM86A, VGLL1, PXMP4, PLEKHF1, KRT24, TM4SF1, INPP5J, TNFRSF21, FAM107B, CALCOCO1, SCGB2A1, SERHL2, RASGEF1A, BCAS4, GSTA4, GABARAPL1, TSC22D3, ARL4A, GPR137B, SLC25A18, SQOR, CSRNP1

Column: oncotarget-06-33146-s005.xlsx-Sheet1-Supplemental_Table_4_Genes_repressed_by_E2_in_T47D-B_cells
Caption: 3 (Figure 6B). In T47D-B cells, among 311 genes that were repressed by E2 (**Supplemental Table 4**)
Genes (261): FMO4, PYGL, GRN, LURAP1L, CLDN1, SYTL2, IQCN, SLC16A5, MSMB, PTH2R, SERPINA3, SQOR, FMO1, CX3CR1, TSPAN12, ABCA1, TP53INP1, PNPLA7, GLS, SEMG1, ATP6V1B1, MYO1C, LARGE1, LIMCH1, BCAS1, BAMBI, CAMP, RAB15, FLRT3, TMEM127, CCL22, BHLHE40, ORMDL3, UPK1B, LYZL4, TM4SF1, RBKS, ABCG1, ENTPD8, HERPUD1, CYP4F12, CLDN22, TENT5A, SPRY1, CYSRT1, PXMP4, HID1, MYO5B, PPL, COL16A1, UCP2, UPK3B, UPK2, PCYOX1L, CITED2, ELF3, CXCR4, TRIL, INPP5J, CRYAB, LRRC26, LDLRAD1, PCED1B, TRAF4, CLEC3A, MEGF9, LMO2, CEACAM6, RALGPS1, CORO1B, CREB3L2, TNFRSF21, H4C8, SCARA3, GALNT6, TRIM24, CANT1, BHLHE41, ATXN1, SYT7, FUCA1, ROGDI, PGAP6, GALNT11, HSD17B1, CYP4Z1, SRARP, TMPRSS2, C19orf33, ERBB2, SDCBP2, GNMT, TMEM45B, CD9, CCPG1, SLC9A2, SERINC2, FICD, PLAAT3, COL17A1, YPEL2, VSIR, FAM13A, CD36, HSD17B14, B3GALT4, S100P, PSCA, HMGCL, NIBAN1, SGPP2, CORO2A, SPAG4, SCNN1A, GSTA4, NDRG2, ST6GALNAC2, ATP9A, ANO1, COXFA4L3, PLEKHS1, BCAS3, ID1, CYB5D2, ABCC3, ABCA3, FXYD3, KAZALD1, ADHFE1, FRMD6, ALDH4A1, RPRM, RAB26, SCGB2A1, SPRR3, GPSM3, OR2A4, SEMA3C, PLPPR4, SLC9A1, TMEM74B, VPS9D1, TGM3, DISP2, TP63, FUT8, PLPPR2, SSH3, LHPP, LEMD1, MUC5B, SVOPL, CYP4F3, ENC1, FUT4, TP53INP2, EPAS1, PRR15L, IVNS1ABP, RPS6KA5, KAT2B, H2AC21, CMYA5, ALOX5, ZNF329, ITLN1, CYP1A1, LGALS3, LINGO4, PTK6, TTC9, S100A16, GALM, SULT2B1, LRRC31, VTCN1, TRPM4, PLK2, SGSM1, PLA2G10, PVALB, MATN2, SPDEF, PGAP3, SIDT2, RORC, CLCA2, RHOU, FAM43A, EFNA1, MUC20, ZMYND12, DUSP8, LAMB2, ARHGAP32, MRAP2, SSPN, EHF, PLAAT2, TMPRSS7, PLA2G4C, ZNF175, C11orf52, SAT1, KRT24, ZNF704, TXNIP, C6orf52, TMC4, H2AJ, ATP2A3, WFS1, APOD, SERHL2, KCNN4, TMTC2, XAB2, ADIRF, VSIG8, SLC1A6, MUC1, FAM107B, OPLAH, ODAM, TOLLIP, MYO18A, SLURP1, MB, PLGRKT, NDRG1, ELAPOR1, HSPA5, NCAM2, TMEM106B, PNMT, SPINK8, SNPH, PON3, SLC66A3, SPNS2, S1PR3, TRIM63, CERK, SH3PXD2A, JUN, KRCC1, PIK3IP1, SELENOP, TACSTD2, DEFB126, NDNF, EFCAB14, LRRN1, FAM174B, TM7SF2, LRP10, PRSS8, MLPH, FAM3D, BCAT1, ORMDL2

Column: oncotarget-06-33146-s010.xlsx-Sheet1-Supplemental_Table_9_Reversal_of_E2_activation_of_genes_by_R5020_in_T47D-A_cells
Genes (99): IFITM2, LMNB1, PPP2R2C, CXCL12, FGD3, ACOX2, CD70, SHANK3, ARG2, CCL2, CARD19, NASP, CATSPERG, CYP2F1, METTL1, NLGN1, TPBG, SEPTIN3, CDC42EP2, RAI14, SLC47A1, UNG, GPR37L1, GLIPR2, ELOVL2, SLCO2A1, CD83, CCDC74B, PROCR, ACER3, ASS1, NR2E3, NR2C2AP, PCDHB5, NOD2, SLC25A36, SAA2, CIBAR1, PRRX2, IL17RB, OLFM1, CXCL10, HEY2, RAB38, KIF12, TFF1, RTN1, SLC17A7, SPINK7, TFAM, PDZK1, CYP2S1, ARMCX2, CDH18, NSMF, FXYD5, PPP4R4, WNT10B, RAB31, FKBP4, TMT1B, TSEN2, IGFBP4, MLKL, TNF, KCTD6, WDR54, IL32, RRS1, SNX10, PNMA1, ADRA2A, NOS3, LRP8, PRAG1, ALDH1B1, RARA, BTN3A2, FJX1, LRG1, SUSD3, NFE2L3, IFI27, TYRO3, SKP2, PPM1K, PUS7, TGIF2, OSGIN1, THSD4, AP1S2, KLHL23, SPINK4, THOC6, MCM6, SAA1, CCL20, FHL2, THBS1

Column: oncotarget-06-33146-s012.xlsx-Sheet1-Supplemental_Table_11_Genes_Activated_by_E2_in_T47D-B_cells
Caption: genes in T47D-A (Figure 9A and Supplemental Tables 8–10) and T47D-B (Figure 9B and **Supplemental Tables 11**)
Genes (209): PUM3, POLG2, CASS4, NME1-NME2, CAP2, NUP210L, VXN, CARD19, CIBAR1, LYAR, CABYR, SLC25A15, DCPH1, CCL2, RBP7, RSL1D1, PFKFB3, PPP4R4, YBEY, INPP4B, CDC20, MLKL, PRSS23, SIAH2, SSX4B, ZKSCAN2, TUBB2B, ACTL8, NEIL2, S100A7, RPL36A, PFKP, PAICS, CYP4F22, TIMM8A, BZW2, TCF15, UGCG, ADCY9, TRIP13, FJX1, SFXN4, CXCL10, FZD7, RARA, L3HYPDH, NUCLEOLIN, LHFPL5, VGF, PROCR, CITED4, SLC39A4, RPL14, AP1S2, RHD, CCM2L, FASTKD4, PPIA, CENPA, RPP40, RTN1, IMPDH2, HNRNPA1, BYSL, SLC26A3, DENND5B, AHSA1, ADCY3, PPM1K, RPS21, NPM3, EFNA2, COL15A1, ACOX2, NOLC1, PRXL2C, PFKM, PGLYRP2, CHCHD10, RPS7, PAK1IP1, FAM117B, PDSS1, DCUN1D5, SOHLH2, HAUS1, COL12A1, AUNIP, ASB9, MGP, NOP56, HNRNPH1, CXCL12, MTFP1, NAP1L1, KLK11, FZD4, IPO4, PRPF19, TRH, NME1, ABCE1, MAK, TTLL12, LRRC49, ZBTB5, TAP2, CACNA1H, THBS1, A4GALT, CRABP1, FGD3, HEY2, OLFM1, NIFK, ADSL, GAL, UCK2, WDR12, SEMA6A, HSPB8, TPBG, PCOLCE2, EXOSC5, WDR5, MCOLN2, C1QBP, OSBPL6, SLC16A10, HERC5, DDX21, SPINK4, IL17RB, RBBP8, ODC1, CMTM7, OLFML3, C1QTNF6, INHBE, TYSND1, NTHL1, BOP1, SLC7A5, POLE4, CA12, SUSD3, TOP1MT, C5AR2, PDCD5, FHL3, SLCO2A1, HDAC11, MYBL1, GART, ELOVL2, CCNB1IP1, PPAT, GCSH, SLC18B1, SLC27A5, RPL29, MED13L, DTD1, AMD1, GEMIN6, RAB38, NOPCHAP1, RPL28, RRS1, NOP16, FBL, LDHB, LIN28A, FAM216A, SINHCAF, CCDC85B, CTPS1, TP53I3, RAI14, MYC, WDR54, PDZK1, TFF1, RMND1, FSCN1, EBPL, COA7, E2F5, RBM24, PRAG1, THOC6, HNRNPC, NOC3L, HBA2, LOXL4, KCTD6, TIPIN, PRMT5, SACK1D, PUS7, IGFBP4, ASB13, NT5DC2, RUVBL1, NPAS1, AGPAT5, PCP4, MT1X, MAN1A1

Column: oncotarget-06-33146-s008.xlsx-Sheet1-Supplemental_Table_7_Genes_rescued_From_E2_repression_by_R5020_exclusively_in_T47D-A_cells_and_having_reported_associations_with_breast_tumor_biology
Caption: breast tumor biology and they predominantly supported breast tumor progression, including invasiveness and metastasis (**Supplemental Table 7**)
Genes (18): CHN2, BCL6, PRKCH, TM4SF1, S100P, ELF5, AZGP1, ELL2, BCAS4, SOD3, SCGB2A1, RHOB, SLC22A23, VGLL1, CD9, GABARAPL1, HES1, FOXO4

Column: oncotarget-06-33146-s013.xlsx-Sheet1-Supplemental_Table_12_Reversal_of_E2_activation_of_genes_by_R5020_in_T47D-B_cells
Genes (33): FZD4, RTN1, FZD7, CXCL12, INPP4B, C1QTNF6, TUBB2B, YBEY, MGP, OLFM1, HEY2, E2F5, HERC5, PDZK1, AP1S2, CCL2, SLCO2A1, PRSS23, ELOVL2, COL12A1, A4GALT, RBBP8, FGD3, CITED4, CXCL10, SUSD3, THBS1, CACNA1H, FSCN1, RMND1, PRAG1, IGFBP4, THOC6

Column: oncotarget-06-33146-s002.xlsx-Sheet1-Supplemental_Table_1_Genes_repressed_by_E2_in_T47D-A_cells
Caption: in mRNA expression. In T47D-A cells, among 631 genes that were repressed by E2 (**Supplemental Table 1**)
Genes (554): P2RY2, CROT, ENTPD6, SLC67A1, GOLGA2, CD9, DGLUCY, SPOPL, GJB7, TCF25, CKB, ARL6IP5, HES1, ELAPOR1, FOXJ1, KREMEN1, VTCN1, VGLL4, CGNL1, PCGF2, SLC16A5, FRMD6, KATNIP, ABHD12, PIK3IP1, ZNF524, LITAF, SERPINI1, WSB2, OCEL1, MANSC1, FAM107B, CD99L2, TTYH1, OPN3, KAT2B, SPRY1, LMTK3, SEL1L, NIBAN1, SLC23A3, CYP4Z1, TP53INP2, H1-2, CRYM, P2RX2, FAM110C, SH2D4A, MIDN, HOPX, PKIA, TMEM219, GASK1B, MB21D2, SQOR, SOX2, PLXNB2, ARID5B, TNFRSF21, CD36, RAB18, VGLL1, ST3GAL1, CRIP2, ATP9A, AQP11, KLHL3, SLC20A2, ARL4A, ST6GALNAC2, FBP1, PTPRF, TCL1B, ENC1, LIMA1, TGFB3, LPXN, COL9A2, KIAA0513, EFCAB14, GATA3, TOP6BL, STEAP1, SLC25A18, ZFYVE26, PPP3CA, S1PR3, CAPN9, SPTLC2, VAMP8, DHRS3, MYH9, MEGF9, H2AC18, LRRC46, TMEM59, CERK, PHPT1, RHOU, BCL6, CYFIP2, SPSB3, ZNF329, RTN2, NR2F2, MBOAT2, EPHX2, INHBB, TMEM184B, PPP1R3C, IDNK, MR1, SRARP, CTDSP2, CBX6, TESK1, OVGP1, ANOS1, HCAR1, GNPTG, RALB, SIDT1, SLC4A2, PRRG2, CRACDL, TMEM132A, FGFR4, YPEL5, TRIM63, IYD, CAT, SLC26A11, CATSPERB, FXYD3, ABHD8, TOM1, PLEKHS1, LDLRAD4, SNCG, SLC9A1, NECTIN2, SASH1, TBC1D2, ING4, SLC22A23, TOX4, FAM174B, NQO1, WBP1, RASGEF1A, AMTN, CEACAM7, KLHL24, TMEM134, TRAF4, ACOT8, SLC1A6, HMGCS2, CREB3L2, CAB39L, MVP, SECISBP2L, CNN3, HSD17B1, ECHDC2, SLC66A3, H2AC21, NHSL3, CITED2, TUFT1, TMEM63B, ERGIC1, H4C8, PCNX3, LAMTOR2, ADCY6, RNASE4, TMEM40, RAB5B, GRAMD2B, INSIG2, TMC4, CLUL1, FBXO2, PTPN13, OPLAH, RNF32, SIDT2, SCGB2A1, IZUMO1, APOD, CA5B, MAN2B2, CSRNP1, PROM2, IL12A, SIRT4, PCED1B, SYNC, DNAJC4, BMPR2, IGSF3, CALCOCO2, NISCH, WIPI1, BCAS4, MANBA, ERBB2, SPDEF, PKD1L1, ERBB3, HOXB2, CTTNBP2, SLC9D1, ATP10B, VWA1, BSDC1, PRKCH, SACK1B, TMEM163, LRRC56, PLEKHM1, PXMP4, SPINK8, NME5, FAM174A, C11orf52, POLD4, C2orf76, CXCR4, TCEA2, CANT1, VWF, SAT1, JUN, PITPNM1, MLPH, METTL25, BCL2L1, RAB26, RNF103, GPR108, VPS37D, RORC, SERHL2, TNFRSF11B, RSPH1, ECH1, PGAP6, SGSH, SLC40A1, TMEM31, SPRED1, HECTD4, GNMT, CALCOCO1, TMEM127, RETREG1, ABCG1, PLGRKT, DEFB126, CEACAM1, GCNT1, ZNF823, PWWP2B, RRAS, PLCH1, CMYA5, UGT2B28, NDRG2, SOCS2, LYPD3, ARHGDIB, TM4SF1, PCMTD1, ATG7, IQCN, CEACAM6, LRRC26, HID1, PTK6, GSDMB, ZNF613, PLXNB1, HIVEP1, ZFAND3, FNDC4, TMEM268, MCRIP1, H2AJ, ARHGAP15, H2AC6, ADHFE1, ALOX5, DLG2, MXD4, DNAJC5, BBS1, NDST4, CORO1B, KCNJ13, CIRBP, NKX3-1, SLC35B3, LHPP, SLC34A3, VASN, ESR1, UCP2, ABCA3, CYB5D2, EPAS1, LIAT1, PEX11B, NEURL2, BIK, ADIRF, ZNFX1, ENPP5, VIPR1, MYO18A, PNKP, NUDT7, MEF2D, PLAAT2, SPINT1, BAD, MCEE, SLC25A16, TM7SF2, CCL4L1, FAAH2, KCNMB1, PLEKHF2, LRTOMT, MYL5, GGACT, PBX1, CARMIL3, RHOB, SUSD6, CYSRT1, VPS39, H2AC8, ZNF467, YPEL3, SCARB2, C1orf115, ITFG1, CCDC170, H2AC19, STRC, SELENBP1, GPR137, TPK1, TMTC2, LRBA, IQUB, STX19, IL17RC, BCAS1, CTF1, FEM1C, DIP2B, GPR160, AFP, RIN2, PLAAT4, BKGD, BCL3, BMF, ATXN1, KIF16B, RBKS, KRT24, PRSS8, SLURP1, LRRC31, GSTA4, SGSM3, TGM3, KIFAP3, DUSP16, FYCO1, ARHGAP32, MB, FBXL2, WBP1L, PHEX, INPP5J, HMGCL, MYO1B, CFAP144, SH3BP4, C2CD2, PDZD2, IL1R1, IL11RA, SOX9, ELL2, HMG20B, TSPAN12, HPX, PNPLA2, CCT6B, FOXO4, CSAD, FBXL14, H3C4, ZMYND12, PNPLA7, VAMP5, CREB3L4, MYRFL, MAP1LC3B, RASEF, S100P, CCDC183, TOLLIP, ACP2, TAX1BP3, DSP, STEAP2, SULT2B1, GABARAPL1, CCNF, KCNB2, KAZALD1, SPRR3, TTC3, ALDH4A1, CCNG2, SOD3, FBXO32, ELMOD2, H4C4, LINGO4, HIBADH, VPS9D1, SAP18, SPAG4, MOV10, ZSWIM8, GPR137B, AZGP1, TP53INP1, STAT2, TC2N, ACAA1, TMEM62, TMEM79, SHANK2, CHN2, KRT86, PEX11G, CYB5R1, ELF3, FAM110B, RNASE2, LAMB2, NIPAL3, PLXDC2, CTSA, SSPN, CCPG1, ZNF226, PXYLP1, DBI, ANGPTL4, EFCAB3, LYRM9, UBXN6, SLC44A2, DUSP10, FMO5, PGCKA1, BAMBI, NDST1, TMEM41B, GPRC5C, TXNIP, TMEM45B, ELF5, RND1, B3GALT4, SIL1, KISS1, NAXD, ISG20, METRN, APMAP, H2AC20, GLS, TMEM86A, PPFIBP2, ATP7B, TINF2, TSC22D3, ATP8A1, DNAI7, PCTP, CRELD1, TUBG2, NCAM2, ANXA3, YPEL2, H2AC17, CACFD1, CRYAB, SLC2A10, CIB1, MAGED1, PLEKHF1, LRP10, ARFGAP3, ORMDL3, COMMD7, ABCA1, SCNN1A, SLC12A2, LURAP1L, SVOPL, NBEA, DYNLRB2, AMDHD2, CLCA2, HBP1, CPS1, SH3YL1, SLC2A5, P2RY6, C17orf58, GPC5, SELENOP, SLC50A1, SYTL2, PLPPR2, KIF13B, ZNF350, GALM, TSPAN1, PLA2G15, COMT, H4C5, H2BC5, CLDN1, RIPOR3, MS4A7, TCEAL3, IRF2BPL, CCDC9B, MAGEB6, DTX2, SMPD1

Column: oncotarget-06-33146-s009.xlsx-Sheet1-Supplemental_Table_8_Genes_Activated_by_E2_in_T47D-A_cells
Caption: similar analysis was then conducted for E2 activated genes in T47D-A (Figure 9A and **Supplemental Tables 8**)
Genes (492): ACAT2, SIGMAR1, PRMT3, IFI27, LYSMD2, LRG1, IGFBP4, SCML2, ERN1, MTHFD1L, STMN3, GALK1, RBBP8, OLFM1, GART, ACOX2, ASB9, SPINK7, HEY2, SHANK3, GRWD1, MFGE8, URB2, ERAP2, HERC5, CCND1, ZBTB5, EBNA1BP2, SFXN2, CSKMT, GNL3L, CTSC, TLCD3A, CITED4, ANKFN1, TYRO3, CHCHD10, GPX2, SLC25A19, KPNA2, CDC25A, WDR74, TMT1B, SEPTIN3, NOD2, CCT6A, ARMCX2, SGK1, FXYD5, NOP58, IRX2, NMU, PLIN5, UBIAD1, HSD11B2, UCK2, RCL1, PDCD5, ATP6V1E2, NFE2L3, ACTR5, KIF12, RPP40, SEH1L, PIGW, ACSM3, BLM, OSGIN1, CCL2, BMPER, WDR12, CCL20, RUVBL1, PRKAR1B, OLFML3, SNX24, NABP1, NET1, DPH2, ADCY3, LYAR, PARP4, NCOA7, SLC1A5, JPT1, SLC30A1, WNT10B, CCT4, POLR3K, NME1-NME2, FAM81A, GREB1, PPM1E, TNFRSF10A, NOP2, ABCE1, NOS3, MRPL12, BRI3BP, UQCR11, CDK5R1, EIF5A, PUS1, RPP25, TPD52L1, FAM53A, DTD2, FOXC1, PPIL1, PATE3, CMTM7, PRR11, SAA2, POLR3E, AP1S2, CTCFL, HSPB8, YARS1, SLC17A7, RFC3, SLC47A1, XPOT, PRPF4, VRK1, RRS1, TMEM38B, FKBP4, DDX39A, MCMBP, IFITM2, FSCN1, PSMG1, XRCC3, RPS7, CCDC137, NOLC1, SKA3, WDR76, NR2C2AP, GEMIN4, BTN3A2, TFCP2L1, SLC36A4, IGF1R, NSMF, THOC6, MCM10, DDIAS, BOP1, AGMAT, ZWILCH, PPAT, NAP1L1, LDLR, ATF5, DYNC2I2, POLR1E, ASNS, SAA1, CD70, RPL36A, TYSND1, PPM1K, THSD4, GAL, HSPA4L, NOP16, PLK1, CCNA2, THBS1, PAK1IP1, AMD1, GLIPR2, WDR5, TMPO, POLE2, PSAT1, RSPO1, RRP12, CCDC86, CD44, GPI, FAM227B, PUM3, CDC45, NFXL1, TIPIN, TNF, CHN1, C1QBP, IMP4, GINS4, AEN, ASB13, FZD9, TRIP13, RRAGD, ANKRD30A, SFN, GCSH, NRIP1, PFKFB3, PCNA, FTL, TUBB6, RASGRP1, CBS, AGPAT5, POLR1G, NCAPG, LRRC49, CHRNA5, SLC7A5, CDCA3, SNX10, MSX1, DIMT1, CCNB1, NXT1, MRPS5, NOP56, CENPK, NBL1, ME2, CDC42EP2, RAPGEFL1, DSCC1, CHPT1, DUS3L, PLEK2, ADRA2A, TMEM186, DDX21, CDC7, PAICS, TIMM44, MYO19, ACTN1, CYP2S1, NDUFAF2, HDAC11, SHMT2, NOC3L, CYP2F1, CHEK1, MLKL, KCNG1, CORO1C, ISOC2, TUBB, MCM2, IL17RB, FJX1, TUBB2B, LDHB, HMGB2, RARA, TRIM65, PPP4R4, EBPL, FGD3, GCLM, UTP4, KLHL23, SFXN4, GNB4, RASL10A, VGF, SUSD3, GPATCH4, SLC4A11, SLCO2A1, KNSTRN, E2F5, SGK3, SKP2, PDZK1, MZT2B, CD83, MRPL17, FADS1, CTNNAL1, DKC1, LYN, HES6, LRP8, PPRC1, CCDC74B, MAD2L1, TMEM158, EBP, UTP14A, MTFP1, CT45A5, FHL2, L3HYPDH, FAM216A, SGO1, RAB31, SLC16A9, HELLS, BIRC3, PRRX2, RIOK1, EGLN2, IL32, KCTD6, CMSS1, TPBG, PGLYRP2, CDKN2A, SAC3D1, RAI14, EIF1AX, TFF1, F12, DNPH1, RRM2, ELOVL2, PCDHB5, RIOX1, UNG, LBR, CTPS1, PUS7, HES2, COLGALT1, XK, RAB3IL1, HAUS7, BUB1B, PRXL2C, TARBP1, PDCD2L, TSEN2, NCAPD2, CDCA2, NCS1, TUBA3D, SOX18, PSMC3IP, C5AR2, EMG1, NEIL2, PNMA1, MYC, AURKB, NAE1, TTF2, RPF2, MTERF3, OR52I1, BTNL9, PBK, MCM6, PRAG1, RAB7B, SACK1D, PTTG1, LTV1, MYBL1, NASP, EZH2, SLC25A36, WDR54, GPT2, UTP18, PPP2R2C, LHX2, FASTKD4, HNRNPH1, MNS1, RBM24, CXCL10, ARAP3, SPMAP1, TRIM47, CIBAR1, BAZ1A, CDH18, NDUFAF4, TFAM, SPINK4, OIP5, NR2E3, PPIA, PRMT1, NUCLEOLIN, GTSE1, RAB38, CATSPERG, SLC35F2, HNRNPAB, ADCY9, NKD2, ZDHHC9, AUNIP, ESCO2, CCM2L, TRMT6, CHD1, ACBD7, GPR37L1, NLGN1, RIN3, COA7, DNAAF2, CARNMT1, TEDC2, GBGT1, TGIF2, CBX2, METTL1, MRI1, SLC18B1, VARS1, RPL29, AKR1C2, HNRNPA1, CHAC2, EPDR1, ENTR1, ANKRD6, INHBE, SLPI, NME1, HNRNPH3, NIP7, MTHFD1, ODC1, ADSL, SSRP1, GATC, MCM7, CARD10, ACER3, PFKP, NEMP1, CDA, ADA, MCOLN2, NIPAL1, CXCL12, MTHFD2, CEBPB, DTD1, SRPK1, SF3B3, B4GALNT1, LMNB1, LRFN4, RBP7, SCD, MRTO4, GMNN, RPS21, UPB1, ASS1, RTN1, PRIM1, WDR43, STC2, DDX55, ZIC2, CTXN1, ARG2, PROCR, CDT1, CDCA4, RABEPK, C9orf40, AKR1C4, TIMM8A, SLC7A1, BRIX1, SOHLH2, NIFK, EIF1, ALDH1B1, ALKBH2, CARD19, RPL22L1, SLC25A15, BYSL, PPAN, SIAH2, YBX3, EXOSC5, TP53I3, CDC20, HPRT1, EXOSC2
